Gene lists read by software from the paper's tables and supplementary files (Rummagene). Names were converted to human gene symbols, whatever the organism studied; row order is not kept.

Genes (8): RPS15, RPS19, RPS23, RPS24, RPS25, RPS26, RPS27, RPS28
Column: 41564_2024_1618_MOESM1_ESM.pdf-0-S2

Paper: PMC10994847
